Source: Rummagene, which extracts columns of genes from supplementary tables. Genes are given as human symbols even where the study used another organism, and not in the table's order.

Genes (10): EGFR, ERBB2, FAP, FOLH1, GPC3, KDR, MUC1, MUC16, PSCA, ROR1
Column: fimmu-13-984864.nxml--Target_antigen
Caption: I/II clinical trials for CAR T cells treating several kinds of solid tumors ( **Table 1**)  Some current CAR T cell clinical trials for solid tumors (35–41)AXL/ROR2CEAClaudin18.2EGFREGFRvIIIFAPFolate receptor-alphaGD2GPC3HER2IL13Ra2MesothelinMUC1MUC16PD1PSCAPSMAROR1VEGFR2

Paper: PMC9659902
